Paper: PMC9296070 (part 4 of 21)
Source: Rummagene, which extracts columns of genes from supplementary tables. Genes are given as human symbols even where the study used another organism, and not in the table's order.

Column: cd-21-0291_supplementary_table_3_suppst3.xlsx-GBM065_Re-5-Ensembl_Gene_ID
Caption: Click here for additional data file
Genes (345): VIM, FBXL16, WHRN, RUBCNL, DUOX2, ADAMTS8, NUP133, POU2AF2, USP48, CUX2, UROC1, CNTN3, SMPD3, NCOA3, VASH1, ALDH3A2, PLCL2, MAP3K2, TTLL5, WDR7, FASLG, OTOP1, SYNJ2, SDK1, TIE1, FZD9, INPP5E, LHX2, SYNE2, ZBTB20, OR6C2, ZKSCAN1, ZBTB24, NCAPG2, UBTF, MRPL14, WNT10A, COL6A1, COMMD4, CCDC63, CHD4, KMT2B, EXOC1, FDFT1, KDM4B, RGPD8, PRAM1, CPZ, PXDNL, WNT2B, PTK6, PCBP2, FLNC, CROT, PRTFDC1, TBC1D4, SLC39A4, H2BC5, MTHFS, EIF4G2, RGPD5, LMNB1, AKAP6, COPA, SNRNP200, MRPL57, RC3H1, ATP2B4, TRPC4, CFAP74, CERKL, GSTM5, HSPA9, H2BC14, HAUS8, HELQ, PAH, SLC45A4, KLHDC10, MYO10, PHF2, SLC39A8, MAOA, IL4R, BTAF1, KLHL5, TRIP11, PYGB, ANO3, SUMF2, ADAM33, EVC2, REEP4, BCL6B, HIF3A, KLHL40, FER1L6, IL12B, CFAP61, XRCC5, LOXL1, OR4D10, TRAPPC9, RBCK1, MYO1B, DPH1, RFC3, TMEM131L, CCS, INO80, CUZD1, PCDH8, USP45, DSC3, PPM1E, ILKAP, KIF2C, TET3, NPSR1, ZNF616, APC, ARHGAP17, EDC4, DCBLD2, CLIP1, OTOF, C1orf50, BCL2L13, SLC39A10, ZNF532, CDK13, LETM2, PDCD11, PP2D1, NOD2, APOC4, LDB2, DGCR6L, CCNT1, SLC22A3, RMDN3, SATB2, GPRC6A, AFAP1, UCHL3, SULT1C4, SLC34A2, LIG1, TUT7, UQCRC1, GRK5, GRM7, SNX33, CNOT6, UNC50, SIGLEC1, IGSF9, CFAP299, ZNF836, FGF2, IPO11, DYRK3, PTPRZ1, LPAR3, KANK2, CACNA1S, ASIC3, TMED9, DNAJC13, RBM10, ARAF, CHRDL2, ABHD4, MRPS35, SYTL2, GLDC, NIN, GALNT4, GREB1, P2RY2, KNL1, FBH1, BRPF3, ATOSA, RRBP1, SORL1, SMURF2, SDHC, AMIGO2, JKAMP, FMO4, ENTREP1, MYO7B, NOTUM, CTSK, EVPLL, WDR45, CTCF, LRRC17, ELMO2, GPR107, EFNB3, TBL3, RASSF1, DCTN1, PLCB3, MCM7, KAT6A, ANKRD17, BANF1, CACNG1, STIM1, KLHL13, L1CAM, ITGA11, PATL1, HOXD9, PRPH, COG1, RPTN, ZNF33A, XPO7, PTPRE, PRSS35, BCL2L15, RCC2, RGN, KANSL1L, PDK4, TNFRSF11A, FHL1, AMMECR1L, SCUBE1, BZW2, PMS2, FLOT2, OBSCN, PDE3A, ACTR1B, MRE11, UBA2, KALRN, SIRPB1, DOCK7, MYO9B, LAMA5, SPTBN1, ARID1A, BNIP5, TRAT1, TLE3, POLR1D, TAS1R1, ZNF77, PCM1, UNC13D, FLYWCH1, DST, KLHL41, GAL3ST1, ARSG, RRP12, YLPM1, ALG5, H3C4, FCGRT, RAP1GDS1, RAE1, FANCC, DHX38, MC2R, MCL1, ZC3HC1, PPP1R12B, ASCL2, IQUB, QRICH2, MPRIP, PHTF1, PLEKHG5, DYNC1H1, KDM3B, SCN8A, TMPRSS2, KLF6, ASXL3, BLTP1, CNOT1, RFX4, WDFY3, HOXD8, ZNF567, NQO1, CNTD1, NPRL3, ASPSCR1, PEX5L, STRIP1, CILK1, ACSL3, EFCAB14, ANGPT1, GRTP1, DMRT1, TPO, NTRK1, NF1, CSRP3, ITPR3, STC2, MYPN, DHDH, CCL28, CETN2, KITLG, KIF16B, MRM2, CACNA1H, NCAPH, POLQ, NEB, ARRB2, CASP3, BSDC1, UFL1, STK10, PPID, FUCA1, CDH9, NONO, CSMD2, C8orf74, MON1B, COL22A1, CORO2B, RPGRIP1L, MLH3, APPL2, POLL, UBR4, FKBP4, CDC7, KCTD5, KCNB2, CLTB

Column: cd-21-0291_supplementary_table_3_suppst3.xlsx-GBM065_Re-5-Gene_Name
Caption: Click here for additional data file
Genes (346): TMED9, FLOT2, MYPN, PALM2AKAP2, CETN2, SPTBN1, BCL2L15, ITPR3, LAMA5, NPSR1, REEP4, ARSG, LIG1, ARHGAP17, WDR45, WDFY3, GPR107, EDC4, MTHFS, KAT6A, SLC39A8, CLTB, COL22A1, UNC50, LOXL1, KANSL1L, RAP1GDS1, MYO9B, PPP1R12B, STK10, XPO7, IL4R, UQCRC1, CCDC63, DPH1, NCAPH, IGSF9, GALNT4, ATP2B4, PCDH8, PRSS35, SLC39A10, CERKL, MPRIP, CASP3, ANO3, CSRP3, INO80, BCL2L13, ANKRD17, TBL3, SUMF2, H3C4, PHTF1, RC3H1, FBH1, RGPD5, OR4D10, OBSCN, SYNJ2, ZNF77, VASH1, BNIP5, KLHL40, ARAF, PXDNL, MYO7B, ELMO2, USP48, SIGLEC1, H2BC5, HOXD9, MCM7, NOTUM, RPTN, CDK13, RPGRIP1L, ADAM33, TNFRSF11A, PLCL2, KLHL41, MAP3K2, CLIP1, PPID, IL12B, KMT2B, H2BC14, EIF4G2, AMIGO2, DYNC1H1, FASLG, TTLL5, WNT10A, SCUBE1, QRICH2, VIM, DMRT1, ASXL3, PLCB3, SDK1, ZNF616, TRIP11, EVC2, TBC1D4, SATB2, ACTR1B, DSC3, DGCR6L, ITGA11, PDCD11, NQO1, GSTM5, APOC4, ATOSA, USP45, KCNB2, TET3, CROT, POLQ, RFC3, GLDC, FLNC, CDC7, HSPA9, ACSL3, EFCAB14, SMPD3, TIE1, COL6A1, HAUS8, ZNF836, CACNG1, OTOP1, ILKAP, STIM1, NUP133, HIF3A, UFL1, APC, TUT7, AMMECR1L, KNL1, BTAF1, PRAM1, DOCK7, KIF2C, PTPRZ1, LMNB1, ARID1A, CNTN3, CORO2B, FANCC, CUZD1, KDM4B, DCTN1, CFAP299, PRTFDC1, BZW2, PMS2, ZBTB20, NPRL3, KITLG, PYGB, ALDH3A2, BLTP1, CACNA1S, CHD4, GPRC6A, SYNE2, CFAP74, BRPF3, JKAMP, COPA, PLEKHG5, MRPL57, FLYWCH1, ZNF567, UBR4, ASPSCR1, LHX2, TMEM131L, MRE11, C8orf74, MON1B, MYO10, CNOT1, SCN8A, UCHL3, TRAT1, NONO, MRM2, PRPH, FHL1, GRK5, SORL1, FCGRT, CDH9, GAL3ST1, WDR7, FDFT1, NF1, ASCL2, BANF1, RASSF1, OR6C2, KANK2, DYRK3, C1orf50, SNX33, RCC2, PTPRE, SLC39A4, CCNT1, RRBP1, PDE3A, WNT2B, NTRK1, TRAPPC9, PAH, UBTF, MC2R, CTSK, ARRB2, SLC34A2, KCTD5, NEB, CNTD1, FBXL16, KDM3B, KLHDC10, ANGPT1, WHRN, EVPLL, APPL2, KLHL13, PTK6, HOXD8, MRPS35, SMURF2, PHF2, NCOA3, ASIC3, KALRN, XRCC5, UROC1, IQUB, CACNA1H, KIF16B, ENTREP1, ZNF33A, POLL, SYTL2, OTOF, MAOA, LETM2, DNAJC13, MRPL14, INPP5E, BCL6B, PATL1, RRP12, CSMD2, CCS, CHRDL2, MCL1, ZKSCAN1, GREB1, KLHL5, STC2, RGN, AKAP6, COMMD4, RFX4, STRIP1, FMO4, GRM7, RMDN3, ZBTB24, MLH3, EXOC1, FGF2, SLC22A3, GRTP1, DHDH, L1CAM, PEX5L, YLPM1, LDB2, CTCF, CCL28, UBA2, CUX2, ZNF532, FZD9, POLR1D, CNOT6, SDHC, FUCA1, KLF6, TMPRSS2, PCBP2, NCAPG2, PPM1E, RGPD8, FER1L6, HELQ, BSDC1, SLC45A4, AFAP1, NIN, MYO1B, ZC3HC1, TPO, DCBLD2, TLE3, CPZ, ADAMTS8, P2RY2, COG1, IPO11, RUBCNL, RBCK1, CILK1, SIRPB1, PDK4, LRRC17, LPAR3, UNC13D, SNRNP200, DHX38, PP2D1, RBM10, SULT1C4, FKBP4, DUOX2, EFNB3, TAS1R1, RAE1, TRPC4, ABHD4, PCM1, CFAP61, DST, ALG5, NOD2, POU2AF2

Column: cd-21-0291_supplementary_table_3_suppst3.xlsx-GBM065_Re-Pri-Ensembl_Gene_ID; cd-21-0291_supplementary_table_3_suppst3.xlsx-GBM065_Re-Pri-Gene_Name
Caption: Click here for additional data file
Genes (62): SRRM4, OGDHL, HSPBAP1, PPFIA3, TRIM28, OBI1, GSTP1, ADAP1, PCOLCE, CCDC81, PUS7, KLK2, ZNF768, ZDHHC8, AK3, SATB2, FNBP1, ZSCAN32, ADM2, FKBP15, CTSB, PKN3, TPTE2, NKAP, CMTM8, NUDT12, KLHL5, ATP1A2, TLE3, PNPLA6, CSDE1, CASZ1, AP1S3, NUP107, LHX2, CELA2B, PEX6, KIF3A, FASLG, PISD, MORF4L2, TEX29, NCOR2, SCN8A, GPR143, CLCN1, DNAJB12, USP11, ASB13, PLEKHN1, TP53INP2, TRPC4, DENND1A, CCNB3, TUT4, CNDP2, PPP1R9B, KMT2B, PRELID1, BBX, ATRX, PIK3CD

Column: cd-21-0291_supplementary_table_3_suppst3.xlsx-GBM069-2-Ensembl_Gene_ID; cd-21-0291_supplementary_table_3_suppst3.xlsx-GBM069-2-Gene_Name
Caption: Click here for additional data file
Genes (41): IER5L, ARHGEF5, PDS5B, TXK, PCDH15, CYP7A1, HMX2, SNTA1, CARD6, ZNF804B, TULP2, MTREX, PAK3, PRAMEF8, PRAMEF7, NDST3, SLC26A8, SCN9A, DSC1, TRPC4, COL1A2, PEX1, EID2B, ZFPM1, TBC1D3K, XYLT2, PHC1, ATP6V0A1, SLC22A6, NOTCH4, PPARGC1B, DDB2, IRGC, GALNT16, CHAT, KL, GNB5, TDP1, VWA2, HES4, TPBG

Column: cd-21-0291_supplementary_table_3_suppst3.xlsx-GBM069-3-Ensembl_Gene_ID; cd-21-0291_supplementary_table_3_suppst3.xlsx-GBM069-3-Gene_Name
Caption: Click here for additional data file
Genes (35): UNC5A, EID2B, SNTA1, SLC22A6, TPBG, NOTCH4, DSC1, TBC1D3K, GNB5, XYLT2, PRAMEF8, PEX1, GALNT16, TXK, HES4, NDST3, TDP1, SLC26A8, PDS5B, HMX2, OR4N4, CYP7A1, IRGC, PRAMEF7, TRPC4, PIGA, SCN9A, MTREX, TULP2, ZNF804B, VWA2, COL1A2, CACNA1E, DDB2, CHAT

Column: cd-21-0291_supplementary_table_3_suppst3.xlsx-GBM070-1-Ensembl_Gene_ID; cd-21-0291_supplementary_table_3_suppst3.xlsx-GBM070-1-Gene_Name
Caption: Click here for additional data file
Genes (30): HCN1, WNT16, SLC6A3, MTMR8, ATP4A, MIIP, MISP, PRKDC, POU5F1B, TCF12, PKHD1, SDK1, GPR3, DBNL, CHST2, ATCAY, MYOCD, SYT6, HID1, PGAP4, TAS2R39, PRAMEF17, LRFN5, TK1, FCMR, CYP2A7, PHLDB2, DRC5, PIK3CG, POM121L12

Column: cd-21-0291_supplementary_table_3_suppst3.xlsx-GBM070-2-Ensembl_Gene_ID; cd-21-0291_supplementary_table_3_suppst3.xlsx-GBM070-2-Gene_Name
Caption: Click here for additional data file
Genes (34): ATCAY, SYT6, ERP44, ADGRA3, PIK3CG, DRC5, MTMR8, WNT16, LAPTM4A, FCMR, TCF12, CHST2, TAS2R39, PRAMEF17, PKHD1, C18orf63, ATP4A, POU5F1B, HCN1, LRBA, CYP2A7, DBNL, PRKDC, HID1, TK1, PHLDB2, MIIP, SLC6A3, PGAP4, MISP, LRFN5, SDK1, RTN3, POM121L12

Column: cd-21-0291_supplementary_table_3_suppst3.xlsx-GBM070-3-Ensembl_Gene_ID; cd-21-0291_supplementary_table_3_suppst3.xlsx-GBM070-3-Gene_Name
Caption: Click here for additional data file
Genes (13): TK1, MTMR8, RTN3, PGAP4, SDK1, ATCAY, PRKDC, FCMR, PKHD1, ATP4A, MAP3K7, TCF12, DRC5

Column: cd-21-0291_supplementary_table_3_suppst3.xlsx-GBM074-1-Ensembl_Gene_ID; cd-21-0291_supplementary_table_3_suppst3.xlsx-GBM074-1-Gene_Name
Caption: Click here for additional data file
Genes (42): CLCN1, OR10G9, BARX2, PDE6A, GABRA5, SETX, DEFA1B, STAG2, STK26, FAAH2, HERC4, TNFSF9, NLRP2, AXL, IFNW1, DEFA1, KCNV1, DEFA3, NLRP5, PTEN, FAM47A, LRP4, UBR7, IRF2BP1, ZAN, MAGED2, RFX4, ACAP1, GRK2, RERE, OR52B2, VPS35L, SUZ12, FLG, SLC9A3, WDR13, SKI, ALS2CL, VWA5A, DLX5, TRIML2, KIF4B

Column: cd-21-0291_supplementary_table_3_suppst3.xlsx-GBM074-2-Ensembl_Gene_ID; cd-21-0291_supplementary_table_3_suppst3.xlsx-GBM074-2-Gene_Name
Caption: Click here for additional data file
Genes (41): WDR13, GABRA5, BARX2, TMEM158, UBR7, ALS2CL, STAG2, NLRP2, RFX4, ACAP1, TNFSF9, CCDC81, KIF4B, PPP6C, ZAN, DEFA1, SUZ12, HELLS, GAGE13, OR52B2, DEFA3, SETX, SLIT3, FAM47A, STK26, DHX16, OR10G9, SKI, HERC4, MAGED2, IRF2BP1, CRTAC1, ABCA13, CLCN1, TRIML2, GRK2, VWA5A, NLRP5, DEFA1B, SLC9A3, FLG

Column: cd-21-0291_supplementary_table_3_suppst3.xlsx-GBM074-3-Ensembl_Gene_ID; cd-21-0291_supplementary_table_3_suppst3.xlsx-GBM074-3-Gene_Name
Caption: Click here for additional data file
Genes (39): HERC4, DEFA3, VWA5A, NLRP2, ZNF777, FLG, NLRP6, MMP12, UBR7, CLCN1, ERG, DEFA1B, ZAN, TBL3, ACAP1, IRF2BP1, TNFSF9, GRK2, OR52B2, STAG2, WDR13, ALS2CL, KIF4B, MAGED2, DEFA1, SKI, RFX4, PUM3, TRIML2, GABRA5, SUZ12, FAM47A, SETX, NLRP5, CNDP1, SLC9A3, BARX2, STK26, OR10G9

Column: cd-21-0291_supplementary_table_3_suppst3.xlsx-GBM079-1-Ensembl_Gene_ID; cd-21-0291_supplementary_table_3_suppst3.xlsx-GBM079-1-Gene_Name
Caption: Click here for additional data file
Genes (28): RNF20, ABCB7, DNAH3, NOL9, HERC1, STK17B, CACNA1I, SMC2, METTL18, SPATA31D3, KLHL14, NPAS4, SNAP91, PPP3CA, SSTR4, SPATA31D4, MRPL33, TP53, LPP, CIAPIN1, FYB1, FRMPD4, ARHGAP5, MIIP, STAT4, CUL1, WDR1, IL13RA2

Column: cd-21-0291_supplementary_table_3_suppst3.xlsx-GBM079-2-Ensembl_Gene_ID; cd-21-0291_supplementary_table_3_suppst3.xlsx-GBM079-2-Gene_Name
Caption: Click here for additional data file
Genes (32): CUL1, DNAH3, WDR1, LPP, CIAPIN1, RNF20, FYB1, INPP4B, HERC1, STAT4, ARHGAP5, IER5L, SNAP91, TDP1, NODAL, PARP10, METTL18, SSTR4, SPATA31D4, KLHL14, PPP1R12C, ADGRV1, SMC2, CACNA1I, STK17B, MAGI2, ITPR3, NPAS4, TP53, MIIP, MRPL33, NOL9

Column: cd-21-0291_supplementary_table_3_suppst3.xlsx-GBM079-3-Ensembl_Gene_ID; cd-21-0291_supplementary_table_3_suppst3.xlsx-GBM079-3-Gene_Name
Caption: Click here for additional data file
Genes (65): MRPL33, OR9K2, SSTR4, FYB1, RNF20, CFAP61, SPC25, ST8SIA6, STAT4, USP31, GGH, KLHL14, UTY, COL11A1, LPP, VPS35L, SMC2, TP53, SLC6A8, DNAH3, NXT2, GPAM, SNAP91, MYO3B, NOL9, SLIT3, TTN, ATG4A, ADRA2A, HERC1, PLCH1, WDR1, CSMD2, RAD9B, FANCM, MIIP, METTL18, CTNS, TRPM7, CACNA1I, STK17B, CNTRL, ARHGAP5, RTN1, FAP, WNK3, SPATA31D4, DSG3, GUCY2F, NPAS4, POLG2, KLF16, RTTN, BRMS1L, BRWD3, PCYT1B, CTSB, PHKA1, AMMECR1, PHKB, CIAPIN1, KL, ADGRG2, AGTPBP1, FLT1

Column: cd-21-0291_supplementary_table_3_suppst3.xlsx-AO083-1-Ensembl_Gene_ID; cd-21-0291_supplementary_table_3_suppst3.xlsx-AO083-1-Gene_Name
Caption: Click here for additional data file
Genes (14): SPECC1, FAS, RAB38, ECRG4, TM2D1, SREBF1, ACSL6, RNF20, PINK1, EFNA2, BCORL1, KCNJ1, S1PR3, PHF24

Column: cd-21-0291_supplementary_table_3_suppst3.xlsx-AO083-2-Ensembl_Gene_ID; cd-21-0291_supplementary_table_3_suppst3.xlsx-AO083-2-Gene_Name
Caption: Click here for additional data file
Genes (21): RNF20, PHF24, ACHE, ECRG4, SLC35E1, TM2D1, S1PR3, UBE4B, SREBF1, KCNJ1, CIC, ACSL6, FAM222B, TOGARAM1, PINK1, RBMXL3, MYCBP2, MAST1, CTAGE1, COL6A3, ZNF648

Column: cd-21-0291_supplementary_table_3_suppst3.xlsx-AO083-3-Ensembl_Gene_ID; cd-21-0291_supplementary_table_3_suppst3.xlsx-AO083-3-Gene_Name
Caption: Click here for additional data file
Genes (9): CCDC88A, PINK1, RNF20, SREBF1, BCORL1, ACSL6, KCNJ1, S1PR3, PHF24

Column: cd-21-0291_supplementary_table_4_suppst4.xlsx-BrMET008-1-Ensembl_Gene_ID; cd-21-0291_supplementary_table_4_suppst4.xlsx-BrMET008-1-Gene_Name
Caption: Click here for additional data file
Genes (112): NKAPL, GHRL, ANKRD30B, CASP1, ARIH2, CPA5, PLA2G2F, MYO15A, NISCH, POGZ, MFN1, OR5K4, NOS3, GAB4, NSUN2, RBP3, NLRP12, OR10K2, PEG3, KRT37, THAP12, PCDH9, LNX2, SMPD4, MYH7, HAVCR2, TGFB1, BRK1, CATSPERT, TAF15, IL31RA, ARHGAP28, APAF1, GTF2I, SULT6B1, RHOBTB1, ROCK2, OR5M3, MYPN, USP35, TRPV6, KIAA0040, STK11, CSF2RB, PHF14, OR1J1, KEAP1, FAM161A, SULF1, GABRA3, BMP5, UPB1, CACNB4, TRAT1, ANKEF1, B3GALT1, CPSF2, ARSH, GCA, SLC25A10, ZNF106, ST3GAL1, AMER3, KLHL6, CEP290, RBFOX1, PCDHGB3, OR2T1, MAP1S, KYNU, CPED1, ACTN3, AASDH, OTOGL, FSHR, KRAS, CPA3, TRDN, PROSER1, RYR1, INVS, CNTNAP2, CKAP5, PPP2R2A, BRCA2, VDR, FFAR4, GFAP, ZNF43, CTNNB1, ZSCAN23, ANKRD23, NPAS3, USP17L24, GOLGA4, OR51G1, PKP1, SPTA1, PFN4, SMAD7, SSBP2, BMP4, UBASH3B, FRMD8, SAT2, UBTFL1, TUBGCP5, MYPOP, N4BP2L1, HERC2, DYRK4, EVPL

Column: cd-21-0291_supplementary_table_4_suppst4.xlsx-BrMET008-2-Ensembl_Gene_ID; cd-21-0291_supplementary_table_4_suppst4.xlsx-BrMET008-2-Gene_Name
Caption: Click here for additional data file
Genes (115): PLA2G2F, RBP3, CATSPERT, ZNF74, MYPN, PCDHGB3, ST3GAL1, CSF2RB, HAVCR2, APAF1, RBFOX1, PHF14, OR1J1, GFAP, NSUN2, MAP1S, CKAP5, USP35, SMAD7, KRAS, UBASH3B, BRK1, GABRA3, KIAA0040, AMER3, KEAP1, PCDH9, TAF15, CNTNAP2, FSHR, NISCH, ACTN3, UBTFL1, SULF1, BMP4, OR10K2, ADAMDEC1, UPB1, CPA5, GTF2I, EVPL, PCDH8, SPTA1, HERC2, NLRP12, TRPV6, CEP290, KLHL6, IL31RA, NPAS3, TGFB1, MYO15A, NOS3, MYH7, ANKRD23, SLC25A10, PEG3, COL5A1, STK11, OR2T1, SSBP2, TRAT1, GOLGA4, EIF3L, NPIPB5, N4BP2L1, MFN1, ARIH2, TUBGCP5, FAM161A, NKAPL, CPSF2, POGZ, SMPD4, OR51G1, BMP5, OSGIN2, CTNNB1, SAT2, ZSCAN23, ANKEF1, ANKRD30B, SULT6B1, VDR, OTOGL, THAP12, PKP1, PFN4, CACNB4, ARHGAP28, CPED1, GHRL, PROSER1, MYPOP, ASTN2, ZNF43, SHROOM4, RHOBTB1, LNX2, GAB4, CASP1, DYRK4, FFAR4, KYNU, OR5K4, ARSH, ZNF106, BRCA2, ROCK2, GCA, B3GALT1, AASDH, CPA3, TRDN, FRMD8

Column: cd-21-0291_supplementary_table_4_suppst4.xlsx-BrMET008-3-Ensembl_Gene_ID; cd-21-0291_supplementary_table_4_suppst4.xlsx-BrMET008-3-Gene_Name
Caption: Click here for additional data file
Genes (112): OTOGL, AMER3, POGZ, SMPD4, CEP290, ZNF43, NSUN2, MAP1S, DYRK4, IL31RA, SSBP2, NISCH, GAS2L1, ARIH2, CNTNAP2, USP35, CPA5, GABRA3, TAF15, ANKRD23, SPTA1, UBASH3B, MYO15A, OR51G1, AASDH, KRAS, OR1J1, FRMD8, BMP4, VDR, KLHL6, PCDH9, SLC25A10, TRPV6, SMAD7, CKAP5, PLA2G2F, ANKRD30B, COL5A1, GTF2I, ZSCAN23, CPA3, ADAMDEC1, SAT2, HAVCR2, CSF2RB, GCA, MYPOP, THAP12, BRK1, ACTN3, TGFB1, KYNU, QRICH2, TRAT1, LNX2, PROSER1, GFAP, EVPL, EIF3L, NPAS3, OR5K4, FFAR4, FSHR, OR2T1, CPSF2, KIAA0040, TUBGCP5, SULF1, PCDH8, MYH7, ZNF106, PEG3, ARSH, PKP1, CATSPERT, NKAPL, STK11, ROCK2, TRDN, GOLGA4, NOS3, RHOBTB1, CTNNB1, BMP5, CPED1, PCDHGB3, CACNB4, BRCA2, RBFOX1, NPIPB5, ARHGAP28, FAM161A, OR10K2, GHRL, MYPN, HERC2, ST3GAL1, PHF14, B3GALT1, N4BP2L1, ANKEF1, KEAP1, UBTFL1, APAF1, UPB1, PFN4, CASP1, SULT6B1, GAB4, MFN1, RBP3

Column: cd-21-0291_supplementary_table_4_suppst4.xlsx-BrMET008-4-Ensembl_Gene_ID; cd-21-0291_supplementary_table_4_suppst4.xlsx-BrMET008-4-Gene_Name
Caption: Click here for additional data file
Genes (118): ANKRD23, NISCH, NALCN, ROCK2, USP35, ZSCAN23, GHRL, AASS, CTNNB1, NKAPL, NPIPB5, SSBP2, KYNU, HERC2, NPAS3, ST3GAL1, GFAP, BRK1, GABRA3, PROSER1, TRDN, PCDHGB3, NOS3, SMPD4, TRPV6, SMAD7, NSUN2, SLC12A4, KLHL6, GCA, KEAP1, WDR72, SAT2, BMP4, FAM161A, CASP1, COL5A1, MAP1S, CACNB4, MYH7, RHOBTB1, OR2T1, SULF1, N4BP2L1, VDR, CPED1, AMER3, CPSF2, MYO15A, BMP5, NLRP12, ZNF43, ANKRD30B, RYR1, OR51G1, ARSH, B3GALT1, EVPL, KRT37, TAF15, UPB1, CEP290, HAVCR2, TGFB1, KRTAP15-1, ADAMDEC1, CATSPERT, KRAS, AASDH, UBASH3B, SULT6B1, DYRK4, CSF2RB, OTOGL, PLA2G2F, FFAR4, APAF1, ARIH2, TRAT1, CNTNAP2, ACTN3, FSHR, PCDH9, GTF2I, LNX2, SPTA1, OR5M3, PFN4, PEG3, CPA5, ARHGAP28, GAB4, ZNF106, FRMD8, TUBGCP5, PHF14, THAP12, MYPOP, HOXD4, RBP3, OR10K2, ANKEF1, BRCA2, MYPN, STK11, OR5K4, IL31RA, GOLGA4, KIAA0040, OR1J1, PKP1, UBTFL1, POGZ, MFN1, RBFOX1, CPA3, SLC25A10, CKAP5

Column: cd-21-0291_supplementary_table_4_suppst4.xlsx-BrMET009-1-Ensembl_Gene_ID; cd-21-0291_supplementary_table_4_suppst4.xlsx-BrMET009-1-Gene_Name
Caption: Click here for additional data file
Genes (192): PACSIN3, RSPH1, RHO, SGIP1, TAGAP, TCAF1, RNF139, PKLR, KPNA2, KLHL13, ATRNL1, GPR50, PRR23A, CREBRF, TCAF2, TAS2R30, ATXN2, OR1C1, OR52E2, FER1L6, SYNE1, TENT5D, SLC36A4, UTP23, GALT, SUPT5H, OR2T33, LSS, CD19, VWA5B2, GOLGA6B, NLRP4, SLITRK1, BRINP1, CACNA1A, KCNK6, TCF20, EMILIN3, UGT2B17, POLR1D, AKAP1, SCAF4, VSIG4, CARD11, CUBN, INPP5A, SLC6A5, GPR142, NRXN1, AKAP11, OR5D18, SI, FNDC1, OR5K2, MYO1B, FBXO8, CSMD3, WIF1, BBS7, CDH9, ALPG, CFTR, EPHX2, FAM47C, AXIN2, CFHR3, NRXN2, EDARADD, SCN8A, SLC22A16, SPTBN2, RYR2, FPGS, NRG1, XPNPEP2, GP2, APOA5, NID1, VWC2, NLRP3, PCDHA8, SELENON, KIAA1549, CEP192, DMBT1, ALG1, RGS6, MYBPH, ACSM5, GPR158, PCDHB2, PKHD1L1, CALML5, LRRC63, TMPRSS9, WDR44, RBM25, TMEM200A, ADAM11, NUP153, ASPM, CALN1, NLRX1, OR2AP1, SNAP91, MINK1, TRIM49B, HCN1, IL23R, CCDC34, ABCC2, ZFYVE28, CPNE7, PIGA, ATP5F1C, VPS35, FARP1, TAF1L, C1orf87, OR2T3, MMRN1, KIAA1217, TRIM66, OR51F1, CCNB3, CHST15, OR2T11, DMD, FNIP2, KIF3A, RCCD1, SIPA1L2, KPRP, STX16, FHIP2B, ENPP2, IQSEC2, ZNF235, GATA3, ARHGAP17, CFAP44, POLR3C, CSNK2A3, ADCY8, SLC25A2, KICS2, SSC5D, DNAH7, UGT3A2, PPP3CB, ANK2, PPM1L, ARPP21, KRTAP26-1, ARHGEF10L, PTPN6, RUNDC3B, LAMB4, DYNC2H1, RBP3, UBE3C, LARGE2, CYP11A1, FTMT, OR9Q2, LRP2, SLC10A1, KIF2B, F9, XIRP2, UGP2, ACVR1, SNAI2, WWC2, CFAP43, SNTG2, CAD, SLC17A6, CCN1, KCNN1, TP53, CD109, BCL9L, PLEKHA6, OR5D16, OR6C4, DNAI3, TTLL4, LHX5, OBSCN, FTCD, ZC3HAV1

Column: cd-21-0291_supplementary_table_4_suppst4.xlsx-BrMET009-2-Ensembl_Gene_ID; cd-21-0291_supplementary_table_4_suppst4.xlsx-BrMET009-2-Gene_Name
Caption: Click here for additional data file
Genes (190): CD109, UTP23, FNDC1, OR5K2, FPGS, COBLL1, EMILIN3, POLR1D, NUP153, ACVR1, CDH9, CHST15, TCF20, SLC36A4, AKAP11, OR9Q2, CCDC34, EDARADD, CFAP44, WDR44, CCN1, INPP5A, GPR50, LHX5, DMBT1, TMPRSS9, KPNA2, UGP2, SCAF4, CFAP43, MYBPH, GOLGA6B, OR6C4, TP53, HCN1, OR2AP1, PCDHB2, SNAI2, NRXN1, GATA3, CFTR, RNF139, RHO, ABCC2, RBP3, OR5D18, SPTBN2, IL23R, RSPH1, BCL9L, FARP1, OR1C1, SLC22A16, KCNK6, PPP3CB, KLHL13, AKAP1, CD19, SIPA1L2, RBM25, GPR142, TMEM200A, MINK1, OR52E2, CUBN, SLC25A2, OR2T33, PLEKHA6, CALN1, ADCY8, IQSEC2, ANK2, APOA5, CCNB3, PACSIN3, DNAI3, NLRP3, NRG1, KICS2, STX16, DNAH7, EPHX2, LRRC63, OR5D16, PCDHA8, VWC2, XPNPEP2, MYO1B, SELENON, ACSM5, OBSCN, POLR3C, PELP1, KRTAP26-1, CAD, CARD11, TAF1L, FTMT, SGIP1, TRIM66, KIF2B, SLC10A1, PKHD1L1, SLC6A5, UGT3A2, KIAA1549, NID1, MMRN1, NRXN2, ALPG, ATXN2, VPS35, TCAF1, FTCD, DYNC2H1, RYR2, CEP192, ZFYVE28, ARHGEF10L, NLRP4, KIF3A, VSIG4, ZC3HAV1, SLITRK1, KCNN1, LAMB4, CPNE7, KPRP, BRINP1, BBS7, AXIN2, DMD, SNTG2, TTLL4, CSMD3, ATRNL1, TRIM49B, FHIP2B, USP9Y, SSC5D, ALG1, ASPM, ADAM11, PIGA, WIF1, PPM1L, FNIP2, SNAP91, RCCD1, TAS2R30, UBE3C, ARPP21, PTPN6, LSS, NLRX1, TENT5D, ZNF235, SYNE1, TAGAP, GPR158, OR2T11, CREBRF, LARGE2, F9, SCN8A, GALT, CSNK2A3, RGS6, XIRP2, VWA5B2, ENPP2, FER1L6, FBXO8, PKLR, WWC2, ARHGAP17, ATP5F1C, UGT2B17, FAM47C, SI, RUNDC3B, SLC17A6, PRR23A, KIAA1217, CYP11A1, TCAF2, OR51F1, LRP2, OR2T3, CALML5

Column: cd-21-0291_supplementary_table_4_suppst4.xlsx-BrMET009-3-Ensembl_Gene_ID; cd-21-0291_supplementary_table_4_suppst4.xlsx-BrMET009-3-Gene_Name
Caption: Click here for additional data file
Genes (172): STX16, KIAA1549, TCAF2, SI, OR5K2, CAD, ANK2, SLC36A4, UBE3C, FTCD, CFAP43, ATRNL1, KICS2, UGT2B17, DYNC2H1, AKAP1, APOA5, ARPP21, UGP2, KPNA2, TAS2R30, NRXN2, CYP11A1, FNDC1, CPNE7, PTPN6, ABCC2, CREBRF, VPS35, OBSCN, CUBN, ADCY8, MINK1, ZNF235, MYBPH, GALT, LRP2, EPHX2, F9, WWC2, OR2T33, GPR158, TMEM200A, FNIP2, HCN1, SNAP91, DNAI3, INPP5A, PACSIN3, KIAA1217, LSS, LARGE2, RGS6, NLRX1, OR52E2, ALPG, RBP3, VWA5B2, BCL9L, SCN8A, SLC17A6, GP2, SNAI2, PCDHB2, TP53, ADAM11, TENT5D, KRTAP26-1, NLRP3, FHIP2B, VSIG4, BRINP1, TAF1L, POLR1D, SYNE1, RBM25, KPRP, CD109, SSC5D, FARP1, CHST15, OR5D18, IL23R, CALN1, TRIM66, NRXN1, PELP1, KCNK6, SLC6A5, PPM1L, COBLL1, FAM47C, TCF20, XPNPEP2, XIRP2, UGT3A2, PPP3CB, OR1C1, VWC2, MMRN1, TAGAP, PIGA, TMPRSS9, SLC22A16, GPR142, IQSEC2, ZC3HAV1, EMILIN3, RSPH1, EDARADD, CCDC34, FTMT, ACSM5, CDH9, OR9Q2, SELENON, PCDHA8, SLC10A1, CALML5, DNAH7, CFTR, KCNN1, KLHL13, PRR23A, NLRP4, ATXN2, RCCD1, SCAF4, CSMD3, SGIP1, GPR50, ARHGEF10L, GATA3, NUP153, CFAP44, RUNDC3B, MYO1B, SLC25A2, TRIM49B, ATP5F1C, WIF1, RHO, WDR44, BBS7, ALG1, CARD11, DMBT1, OR6C4, ARHGAP17, UTP23, OR2T3, CEP192, SIPA1L2, FPGS, ZFYVE28, ENPP2, FER1L6, AXIN2, CD19, OR2AP1, KIF3A, OR51F1, LRRC63, RNF139, NRG1, SPTBN2, AKAP11, CSNK2A3, ASPM, OR2T11, SLITRK1, OR5D16

Column: cd-21-0291_supplementary_table_4_suppst4.xlsx-BrMET010-1-Ensembl_Gene_ID; cd-21-0291_supplementary_table_4_suppst4.xlsx-BrMET010-1-Gene_Name
Caption: Click here for additional data file
Genes (131): FNDC1, TBC1D4, HDHD5, OR4L1, C1orf198, SNX13, SPATA31A5, ATP6V1B1, ITGAV, DNAH7, FARSA, CTCF, CTSC, PLD5, SASH3, CDH22, FLI1, SCN3A, CFHR5, ARSH, SOX3, CROT, BRINP1, IRAK1, COL9A3, E2F3, APLP1, LILRA1, LRRC38, KRT3, PTPN22, BSN, NAALADL2, POLA1, KEAP1, HCRTR2, RBM25, MTTP, RAB18, HGFAC, DVL1, CCDC7, NOX4, DBN1, KRT37, GLIS3, UQCC5, FLNC, LRFN1, ACVR1C, GRIN2B, PPFIA2, H2AC11, ITGAX, DCHS1, ZNF354C, BRD4, AMER3, MYOD1, PRMT2IP, PNKP, ARHGEF40, DCST1, CYP2R1, DENND1C, PDZRN4, KICS2, ADGRL3, NISCH, TMEFF1, TLR5, CHRDL1, SLFN5, MID2, SPR, POF1B, LYPLA1, VPS13B, ASPM, AMY2B, IFI16, GHR, KPRP, MRGPRX1, NPY5R, DMBT1, MCTS1, VMP1, OPHN1, DNAH5, ZNF260, IL21R, RYR3, NF1, CHD1L, CAPN6, ATP2B3, ONECUT1, PDHA2, TOP2B, ATF5, TCP11X1, NBAS, OPTN, CTNNA2, DSP, CREB3L2, PJA1, DGKK, TRPV5, HPRT1, CATSPERB, SLITRK1, DLX6, IGSF3, TRIM46, CLPTM1, SCYL3, TCP11X2, CCDC71L, OR5F1, OCA2, CDH5, ACSM2A, SLCO6A1, SORCS2, ADORA3, OR14C36, QRICH2, POU3F4, F2RL2

Column: cd-21-0291_supplementary_table_4_suppst4.xlsx-BrMET010-2-Ensembl_Gene_ID; cd-21-0291_supplementary_table_4_suppst4.xlsx-BrMET010-2-Gene_Name
Caption: Click here for additional data file
Genes (129): ONECUT1, NAALADL2, SCYL3, ITGAX, NISCH, BRD4, DENND1C, DNAH7, ITGAV, SPATA31A5, CTCF, PPFIA2, ABCA5, MRGPRX1, MID2, SASH3, PTPN22, TCP11X2, DVL1, CREB3L2, PDZRN4, RYR3, KRT37, NF1, SORCS2, DSP, ATP2B3, C1orf198, PNKP, PRMT2IP, KICS2, IRAK1, ACVR1C, PDHA2, TMEFF1, LRFN1, OR4L1, LILRA1, MCTS1, APLP1, RBM25, VPS13B, OCA2, NBAS, IFI16, CROT, KRT3, TRIM46, FARSA, CYP2R1, CAPN6, GLIS3, POU3F4, TBC1D4, CHD1L, MTTP, ZNF354C, TCP11X1, CATSPERB, DGKK, CDH5, OR5F1, CCDC71L, E2F3, SLFN5, ZNF260, SLITRK1, HGFAC, DMBT1, CTNNA2, ASPM, CCDC7, HPRT1, POLA1, TOP2B, SLCO6A1, F2RL2, DLX6, H2AC11, EPS8L2, FLI1, SNX13, HCRTR2, QRICH2, LYPLA1, FLNC, RAB18, TRPV5, OPTN, ATP6V1B1, CDH22, CHRDL1, NOX4, AMER3, COL9A3, HDHD5, SOX3, CFHR5, KEAP1, ADORA3, TLR5, CLPTM1, CTSC, ARSH, POF1B, AMY2B, NPY5R, MYOD1, FNDC1, UQCC5, BSN, OPHN1, DBN1, ADGRL3, OR14C36, ACSM2A, DNAH5, DCST1, FAM47C, IL21R, DCHS1, ATF5, GRIN2B, SCN3A, KPRP, VMP1, IGSF3, PLD5, GHR

Column: cd-21-0291_supplementary_table_4_suppst4.xlsx-BrMET010-3-Ensembl_Gene_ID; cd-21-0291_supplementary_table_4_suppst4.xlsx-BrMET010-3-Gene_Name
Caption: Click here for additional data file
Genes (131): MRGPRX1, CTSC, FNDC1, ADGRL3, ATMIN, CLPTM1, ARSH, ITGAX, FLNC, DBN1, CREB3L2, ARHGEF40, ADORA3, CATSPERB, OPHN1, E2F3, TCP11X1, AP3D1, TRPV5, OCA2, F2RL2, GRIN2B, ACVR1C, SCYL3, DCST1, AMER3, OR5F1, IGSF3, PTPN22, VPS13B, DCHS1, HCRTR2, NAALADL2, MCTS1, IFI16, APLP1, TOP2B, SASH3, ITGAV, AMY2B, DENND1C, NISCH, POLA1, MID2, CCDC7, BRD4, OPTN, KPRP, ZNF260, OR2M3, VMP1, IL21R, SLITRK1, SORCS2, POU3F4, NBAS, MYOD1, PDZRN4, SNX13, COL9A3, ELK1, ATP6V1B1, RBM25, CROT, HGFAC, CHRDL1, SLFN5, DGKK, CTCF, POF1B, ACSM2A, GLIS3, LRFN1, IRAK1, OR4L1, CDH5, DLX6, CHD1L, ZNF354C, NPY5R, ATF5, CCDC71L, KRT3, KRT37, RYR3, HDHD5, KICS2, TRIM46, DNAH5, DMBT1, TBC1D4, TCP11X2, PRMT2IP, TMEFF1, DNAH7, ATP2B3, CDH22, BSN, NOX4, PDHA2, TENM2, KEAP1, CYP2R1, HPRT1, DVL1, FLI1, UQCC5, PLD5, CFHR5, LILRA1, FARSA, SOX3, SPATA31A5, CTNNA2, LYPLA1, GHR, QRICH2, CAPN6, ONECUT1, SLCO6A1, ASPM, RAB18, SCN3A, DSP, NF1, PNKP, MTTP, PPFIA2, H2AC11, OR14C36, C1orf198

Column: cd-21-0291_supplementary_table_4_suppst4.xlsx-BrMET018-1-Ensembl_Gene_ID; cd-21-0291_supplementary_table_4_suppst4.xlsx-BrMET018-1-Gene_Name
Caption: Click here for additional data file
Genes (66): HFM1, PRCC, KIF1B, TCEAL8, BTN3A3, IGFN1, SHROOM2, PHF21B, CDS1, SYNE1, SBNO2, HMG20B, PMEPA1, SPEN, SPTA1, RARS2, TAOK2, IL12B, HTT, REST, ITGA4, AP3B2, HIRIP3, ELANE, TDRD5, AMER3, PIK3CA, NAPEPLD, SMDT1, RSPH9, CNBD2, PIK3C2B, ECPAS, SIK3, F5, PLCG1, OR6F1, FASTKD3, ZNF90, UBAP2L, GRM1, ABCA7, ASIC3, DMRTB1, CDH1, PCDHGA8, SLX9, KRT8, BCL11B, IL19, FTHL17, RIOK1, SYNM, OPA1, PAPPA, PJA2, DDB1, XIRP2, KATNIP, ITPR2, ETFDH, ZNF654, PIK3AP1, TTPAL, LAS1L, SLC41A1

Column: cd-21-0291_supplementary_table_4_suppst4.xlsx-BrMET018-2-Ensembl_Gene_ID; cd-21-0291_supplementary_table_4_suppst4.xlsx-BrMET018-2-Gene_Name
Caption: Click here for additional data file
Genes (67): PHF21B, SBNO2, MCF2L, PLCG1, THEMIS2, OR6F1, KATNIP, BCL11B, RSPH9, KIF1B, ZNF90, AP3B2, CNBD2, TAOK2, XIRP2, IL19, DDB1, SLC41A1, WNK3, PJA2, HIRIP3, RARS2, AMER3, F5, ABCA7, SLC4A3, ZNF654, PIK3C2B, SPEN, PMEPA1, ITGA4, BTN3A3, LAS1L, SIK3, TDRD5, KRT8, HTT, REST, UBAP2L, PIK3CA, TCEAL8, OPA1, HMG20B, SYNE1, SYNM, ASIC3, HFM1, GRM1, IGFN1, PRCC, SHROOM2, ZNF585A, ETFDH, G2E3, SMDT1, FASTKD3, CDH1, TTPAL, PCDHGA8, IL12B, ELANE, SPTA1, FTHL17, PDE2A, PIK3AP1, ITPR2, LIN52

Column: cd-21-0291_supplementary_table_4_suppst4.xlsx-BrMET018-3-Ensembl_Gene_ID; cd-21-0291_supplementary_table_4_suppst4.xlsx-BrMET018-3-Gene_Name
Caption: Click here for additional data file
Genes (113): PRCC, ABCA7, P2RY14, KATNIP, KRT8, PLEKHG2, HMG20B, PGC, TMEM132D, SYNE1, MIXL1, PSTPIP1, PHF21B, LRP1, HTT, PLCG1, CHTF18, TRPC5, OSBPL1A, GRM1, REST, ARMC3, PIK3C2B, SPTA1, CRCP, ETFDH, ZNF585A, LRBA, OR6F1, SYNM, AMER3, OPA1, LIN52, C6, SHROOM2, NBR1, KIF1B, GABARAP, TSC22D4, NTRK2, IL19, EXPH5, C1orf35, SIK3, PCDHGA8, CEP164, CNBD2, FGD6, ATP6V0E2, GPSM1, MYH9, SULT6B1, SIRT7, PMEPA1, ZNF90, BTN3A3, ATOSA, TDRD5, CNOT8, XIRP2, ITGA4, PIK3CA, MLXIP, HIRIP3, NMT1, RFPL3, FTHL17, TATDN2, PIK3AP1, SLC5A5, ART1, DDB1, BCL11B, ATRX, TTPAL, DIPK1B, AP3B2, AHRR, SBNO2, PJA2, SLC4A3, ZNF138, SMDT1, C1orf174, ESR1, VSIG8, DEK, ZNF654, SPEN, ASXL2, ATP6V0A1, GRIP2, SLC41A1, TCEAL8, RRAS, FASTKD3, ZNF800, SARM1, MRPS24, ITPR2, RSPH9, TAOK2, SMC4, KIF20B, KIR3DL2, SH2B2, ZNF808, F5, ASIC3, ELANE, HMGCLL1, CDH1, FZD7
